Paper: PMC3315101
Gene lists read by software from the paper's tables and supplementary files (Rummagene). Names were converted to human gene symbols, whatever the organism studied; row order is not kept.

Column: v1.xml-Table_1-Gene
Genes (8): STAT1 IRF8 IL12B CYBB IFNGR1 IFNGR2 IKBKG IL12RB1
